Paper: PMC9708595 (part 23 of 25)
Source: Rummagene, which extracts columns of genes from supplementary tables. Genes are given as human symbols even where the study used another organism, and not in the table's order.

Column: 41380_2022_1621_MOESM2_ESM.xlsx-S1-gene_sets-PIxEND
Caption: All **1**  Supplementary tables
Genes (325): MSN, BHLHE40, MCL1, POMP, RPL7A, PLXND1, RACK1, IGF1R, BAHD1, CCNL1, CCNQ, REST, FCHO2, SERBP1, RPGR, MAGT1, CSDE1, PDE10A, ATP6AP1, FZD4, YBX1, SET, ABL1, ISY1, RAP1B, DAB2IP, NAA30, LRP8, CYFIP1, ECE1, ITGB1, RBM15B, CRK, SLC38A2, HNRNPF, ZDHHC5, GPKOW, RPL17, STAT3, UBE2R2, IGF2R, MEPCE, SLC20A2, NR4A2, TWF2, MPP1, EIF2S2, SLC2A1, PCBP1, KIF5B, IL6ST, ZNF503, CCT6A, TM9SF2, PAK2, TLE1, UBA2, WDR1, PICALM, ZBTB10, USP1, DUSP6, NOVA2, LRRC8A, PIM3, SETD1A, STAT1, BMPR2, CENPB, IGFBP3, NUCLEOLIN, WASF2, ILF2, HNRNPA0, CTNNB1, SLC25A5, ZFX, AGFG1, RAB5C, CDC34, WWTR1, AKT1, TUBB, COL4A1, PSMB5, ARFGEF2, NFATC3, IVNS1ABP, MAP3K3, HDGFL3, ELOA, CNOT6L, EPS8, CTNNA1, PTPRM, PSMB2, CRIM1, RPS6, SLC16A2, RPSA, CFLAR, MOB1A, JAK1, RPS27A, CLTA, ZBTB38, PSMC3, FRY, PSMB3, TRAM1, WDR13, RPL9, CCT7, SRSF3, PPP1CA, KDM3A, PNRC1, MAPKAPK2, GARRE1, CTDSP1, LRCH1, CCND3, ACTN1, IGBP1, CCT5, NDST1, CDH11, IL13RA1, SLC30A1, ATN1, GABPA, RWDD1, RND3, FOXN3, PTBP1, EIF4G2, SNRK, RAB11A, RPS6KA3, SLC38A5, LMNA, MAP3K8, LHX6, BCL2L1, P4HB, ARF4, RPS3, HSPA8, RPS5, FLNA, MAGED2, BCL9L, NECTIN2, LCORL, MAOA, FNDC3B, HTATSF1, PMEPA1, FLT1, NFKBIA, ACTB, GNB1, YIPF5, SNAP23, RPL3, FOXO1, ADRM1, RPS8, USP12, RAI14, RPL11, VASP, JAG1, SLC12A2, EIF3A, PDGFRB, MIDEAS, SERPING1, RPS6KA4, RPL19, SEPTIN9, EIF3D, TSPAN14, RPL8, XRCC6, LEPR, PRMT1, SPTBN1, ZBTB17, ETV6, MGAT1, RASSF8, DLC1, ADGRL2, PSMA7, EEF2, CWC15, NFKBIZ, RPS7, SLC39A10, ZEB1, CDC73, STAT6, TLK2, CALD1, TJP1, TAMALIN, PIAS3, HNRNPM, PPP1CC, RPS11, LAMC1, RNF145, NAMPT, HDAC2, EFNB2, ANP32B, EIF4A3, ZIC1, FERMT2, ENG, JAG2, ARRDC3, LPCAT3, SCML1, RAPGEF4, ARAF, PLS3, SIK1, HDAC7, TM9SF3, FBLN1, VCP, GRB10, HMGB2, MYH9, CDH6, TLN1, DOCK9, RRAGC, EGLN1, ACTN4, CASKIN2, SEPHS1, PANK4, PPARD, UFD1, RPL18, SLC5A3, DSP, SMC1A, SLC71A1, SLC7A1, EIF3I, TUBA1B, MAF1, HNRNPH2, ALYREF, KBTBD2, RIPOR1, PARD3, EFEMP1, KLF6, RBM17, RPS10, ZFHX3, RNF19B, MAP3K1, PHF23, PIP5K1C, FOSL2, GJC1, HNRNPA1, LZTS1, DNM2, IRF1, BAZ1A, AUTS2, MOSPD1, CNBP, ST7, RPL5, CTNND1, NIPA2, CSF1, ZIC2, CALCRL, SGMS1, NOTCH1, GET3, RAPGEF1, SHROOM4, FOXP1, MED1, STX12, WIZ, ETS2, CCDC22, IQGAP1, RPL4, ZCCHC24, PSMB1, RAB7A, TRIB2, EEF1A1, SHANK3, FURIN, NR2F2, HERPUD1, TSC22D1, TAOK2, HIF1A, GATAD2A, INPP5A, ARHGAP29, GNB2, RPS4X, MCMBP, RPL13, CSNK2B, SEMA4C, TNFRSF1A, HERC2, CDC37, RPL27A

Column: 41380_2022_1621_MOESM2_ESM.xlsx-S1-gene_sets-PIxastrocytes_ependymal
Caption: All **1**  Supplementary tables
Genes (136): RORB, ZNF296, NOTCH1, FZD4, FADS2, SLC20A2, FGFR2, SLC4A4, ADCY2, NR1H3, PLPP3, FEZF2, ZIC2, MRAS, PTPRZ1, PMP22, GLI2, AHCYL1, AMOT, RFX2, RB1, TOPAZ1, LZTS1, DAAM2, PPP1R37, GLUL, FOXO3, BHLHE40, NR2E1, ANTXR1, TEAD3, PDGFC, LPCAT3, CSF1, TNS3, SOX9, AGPAT3, ZBTB20, PAX6, FMN2, SPRY2, EDNRA, IRF1, DDHD1, SALL1, BMPR1A, HPN, DAG1, HGF, NOTCH2, TBCEL, SCD, EFEMP1, ARID5A, PHEX, ELOVL5, PRDM16, SLC30A10, FBLN1, CYFIP1, TRPS1, CECR2, PTCH1, SLC4A2, CELSR1, SOX13, ATOH8, SLC2A1, BCL6, TRIM9, PLCB3, EPS8, ZNRF3, MSI1, RDH10, FLT3LG, WWTR1, NFKB2, FLNC, BMPR1B, PCDH1, GLI3, SYCP2, MTSS2, ITPKB, CTDSP1, MMP14, TSC22D4, CCND2, RFX4, INHBB, PDLIM4, IGFBP5, YAP1, PPARD, PREX1, FJX1, OPN1LW, TTYH1, FGFR1, ZCCHC24, FOXO1, RBM47, TGFB2, ZNF541, TFCP2L1, IL6ST, FURIN, NFIA, ZFP36L2, ITGB8, MAOB, TNFRSF1A, CPE, HDAC8, TP63, FERMT2, ADD3, FOXJ1, SLC1A3, LATS2, DENND2B, TP73, EYA1, ESRP1, LHX2, REST, EPB41L2, TIPARP, TOB1, ARHGAP5, DMD, GPC4, CTNNA1, NTRK2, CNTFR

Column: 41380_2022_1621_MOESM2_ESM.xlsx-S1-gene_sets-PIxDopaminergic_Adult
Caption: All **1**  Supplementary tables
Genes (209): MSI2, SLC7A3, RAB7A, EIF4A2, CDC42BPB, PCGF1, SGIP1, EBP, ARFGEF2, PACSIN1, SATB1, SHOC2, SYT7, INSYN2A, CSNK2B, SAMD4A, ZNF483, HSPA8, ANAPC2, TAF1, RUVBL2, OCRL, DNAJB14, KANSL3, AGFG1, ATP6V0A1, ARHGAP44, IL13RA1, TTBK1, CLSTN3, MAZ, NUS1, AP2M1, SNAP25, NTF3, SLC38A1, RAB11FIP4, PANK4, SNRK, GLA, LPGAT1, CHD5, FST, FBXO28, INSYN2B, UCHL1, SLC6A3, LMX1A, ERBB4, C1orf226, GMDS, ANK1, AR, NWD2, RASSF8, CYTH1, MPPED2, CACYBP, TNFSF13B, WDR18, ABTB3, PBX1, GDF6, ELOVL6, TFCP2L1, ARHGAP6, LSAMP, PRKACA, CYP26B1, COL11A1, MAOA, TMEM185B, ADAMTS2, ATP6V0B, SSBP2, CTNNA1, SMARCA1, ELFN1, NR4A2, TERT, SLC35F1, TENM2, EN1, LARP1, DNAJC6, RRAGC, SLC9A7, UBR4, TDRD5, SPDEF, CHORDC1, DDB1, GCLM, RAPGEF5, PLCG2, KCNN3, PDZD8, ANKRD13C, GRIK3, ERC2, ANKRD34A, ARHGEF11, CCNC, PSMC5, RAB6B, FAM135B, CACNA1A, NOL6, MCF2, CNTNAP5, ETV5, CDC14B, LENG8, DDX3Y, SLC41A2, PCSK2, MAGEE1, INHBB, COPS6, SYP, LIN52, AJAP1, RTN1, ARHGDIG, BNC2, GALNT13, ATP6V1B2, NDFIP1, NTN1, HAPSTR1, PIM2, ACHE, PPEF1, GABBR1, CEP170B, PRKAR1A, KCND3, CHMP4B, FLT3LG, CACUL1, USP5, CSMD1, PITPNA, MORC4, RGS19, GAB2, ROBO2, PPAT, SLC9A6, NTN4, STK39, VDAC1, RAP1GDS1, GCH1, CPEB3, GOLGA2, LEPR, TMEM132B, PPM1A, SULT4A1, WNT5A, ZFHX3, NLGN2, ZNF503, SQLE, STXBP1, IL1RAPL2, ALDH1A1, FGF10, SPHKAP, GRB10, SALL4, CACNA2D2, GRIN2D, CPEB1, POU3F2, SEC62, AP1B1, CDH11, TENM1, ATP6AP1, RET, CORO1A, MDH1, PSMD12, ADAMTS6, CDH8, PDGFC, ETNK1, ACSL4, RIC8B, ELAVL4, SEMA6D, ARAF, HPRT1, MYO5A, PTPA, ZBTB4, WDR44, BEGAIN, AHR, PRPS1, RAB3A, RAPH1, RREB1, EFHC2, HDAC9, STIP1, NMNAT2

Column: 41380_2022_1621_MOESM2_ESM.xlsx-S1-gene_sets-PIxDopaminergic_Neuroblast
Caption: All **1**  Supplementary tables
Genes (367): ZBTB34, ZFHX3, TLE1, RANBP10, RACK1, SLC38A2, ANO8, BNC2, MAP4K4, ZNF146, SPAST, ILF2, SYNCRIP, WIZ, EBF2, STMN2, SAMD4B, OTX2, ZNF423, ELAVL1, UBN2, SHANK1, FBXL19, UBE2R2, FGD1, IGF2BP3, PIK3CB, RB1, RPGR, NCBP1, PARD3, E2F3, TRIM67, DCC, SMAD1, PATZ1, DCAF5, CHD7, RLF, MDM4, INSYN2B, PTPRF, FJX1, PHF21A, PHC1, NXN, RBM15B, DDX21, ZNF319, ARHGAP21, RNF2, HNRNPM, ZBTB10, FOXO3, NEMP1, MACROH2A2, MID1, LRFN4, ERBB4, NYAP1, TRA2B, CACNA1B, SEMA4C, PIK3AP1, MTSS1, KIF26B, EZH2, EPC1, USP12, ZNF710, PRR12, NKD1, RPL7, KDM1A, GTPBP1, GTF3C2, PDZRN3, NONO, ATF7IP, CHD4, HNRNPH1, QSER1, CALCRL, TUBB, NR0B1, NTNG1, AKT1, SYT14, PPP6R1, MN1, ASXL3, FAM171A2, BRWD3, PRPF3, ZSWIM8, ZNF496, GCM1, RBM41, NTN1, WNK2, KCNK9, FZD4, AFF3, MEX3A, SPI1, CSK, EBF3, AUTS2, NDC1, PBX1, CHERP, EIF3D, E2F7, SBF1, EBF1, CBLB, ZNF609, SEPTIN5, CRMP1, EP400, SHH, LMNB2, TTC28, POU2F2, CENPI, STAT5A, ZNF654, ZNF618, GLI2, SKIDA1, LMX1A, TNPO1, HNRNPA0, PODXL2, MUC5B, CACUL1, VCAN, MEX3D, EIF4G2, KDM4A, TRIM28, RAVER1, ZNF536, TERT, DIAPH1, NASP, PPP4R1, DLL1, ARHGAP30, AQR, MAML3, AKAP13, LDB1, TAF5L, MAP1B, YBX1, CCAR2, RBPJ, SYCP2, RBFOX2, CELSR3, MTCL2, CLIP2, INTS8, SCRT2, EPB41L4B, BACH2, VCPIP1, EPHB2, IREB2, NTN4, RFX3, RUNX1T1, REXO1, DBN1, ARHGAP35, RBM6, CEP170, UBXN7, MAML1, LRRC25, DDX5, BTK, PITX2, YBX2, EYA1, HNRNPH3, SMARCAD1, EEF1A1, AGO4, HSF2, MBD3, ARID3A, DCLK2, SRSF7, HNRNPA2B1, SRSF3, RAD54L2, EN1, PTPRS, ARK2C, EHMT1, NR4A2, ZBTB12, KLF7, LRP8, CACNA1G, NUP98, RAB30, PARP6, GEMIN8, SOBP, ZNF608, ZNF462, MYT1, MBTD1, NCBP3, POLR2A, PIK3CD, WDTC1, TRIM27, RNF38, SFPQ, HIVEP1, LHX5, GAB2, TUBB3, ST18, ZFHX4, ZNF711, MPPED2, CECR2, CTBP1, TUBA1A, DPYSL3, ACTL6A, YTHDF2, UBTF, TET3, APC2, MAP4K5, PLXNB2, SMARCE1, WNT5A, SESTD1, NOVA2, ZNF217, DCAF15, HNRNPK, KCNH4, RIBC1, GJC1, DCHS1, SMARCD1, NF2, ZNF516, ENAH, ST7, CAMSAP1, FAT4, ZBTB2, CSNK1E, ELK1, TRAF4, HCFC1, TFAP4, ZNF362, RALGPS1, KLHL3, NACC1, FAT3, ZNF219, MAP3K1, ACIN1, RPL18, ZNF827, HIPK2, HIC2, PCDHGC4, TRIB2, SAFB2, FOXB1, C1orf226, NOL4L, RPL18A, SEMA3F, TLE3, ZBTB37, SALL4, MKRN1, POU2F1, NOVA1, NAV3, TOX, SSBP3, ACACA, HAUS7, ELF2, KDM6B, TFAP2D, ELAVL2, KLF12, PRDM12, ZNF629, CDKN2AIP, DPYSL5, RBM4, EEF2, SUPT16H, HDAC7, MSI1, MAU2, LRCH2, TEAD1, IGF2BP1, USP49, TUBB2B, BRD1, DMRTA2, NUMA1, USP3, CSRNP2, RBBP4, EIF4A1, NFATC3, EMX2, KHDRBS1, SRC, INTS15, EGR3, HOMER3, SMARCC2, DPF2, GTF2IRD1, FNIP2, PAK5, UNK, LYPLA2, ZC3H7B, SOX4, RPS18, JARID2, LSM14B, EFNB1, LRFN1, DLG5, WDR20, SP4, USP42, TOX3, FST, RND3, PHF21B, PHF6, ZFHX2, CBX2, HCN4, MAP2, MNT, LIMK1, BAZ1A, KDM3B, SCHIP1, AHCTF1, MLLT1, SVEP1, SCAF4

Column: 41380_2022_1621_MOESM2_ESM.xlsx-S1-gene_sets-PIxEmbryonic_Dopaminergic_Neuron
Caption: All **1**  Supplementary tables
Genes (336): MYT1, JAG2, KCNK9, WIZ, HPN, KHDRBS1, SOX4, NTN1, C3, DCHS1, TRAF4, GLI2, E2F7, PRKAR2B, BCOR, NR4A2, PHF21A, FJX1, RPS6KA6, TOP2B, LHX9, DCC, EOMES, DSCAM, RPSA, HOMER3, PSD, CCAR2, GPR143, MAP2, PPFIA3, CNOT2, ANKRD52, CTNND1, SESTD1, NXN, TFAP2A, ADGRL2, KCNH4, TNRC6C, FBXL19, TUBA1A, ZNF319, RBM6, KIAA1549, MID1, STMN2, SSBP3, SCRT2, RAP1B, EBF2, RRAS2, CEP170, MLLT1, APC2, EPS15L1, XPO4, DYRK2, SCN3A, MKRN1, TRIB2, ZNF628, EBF3, PKNOX2, ZFHX3, MPPED2, FOXB1, TRIP13, DPYSL3, DICER1, BEND3, L3MBTL3, PHF2, MAP1B, AFF3, RNF2, TRIM39, UBFD1, EEF2, BACH2, ELF2, GATA2, CELSR3, MACROH2A2, ZNF512B, RET, MTSS1, CDH8, ONECUT2, IKZF1, GTF2IRD1, SYNCRIP, CSNK1D, ZNF710, RALGPS1, SRSF3, GPRIN1, GRIK3, ZNF362, ZZZ3, TULP4, YBX1, TRIM67, IGFBP3, BNC2, NUP98, HDAC6, AUTS2, CSK, SMARCE1, MTCL2, TDRD1, KDM2B, INSYN2B, NOVA2, DPYSL2, TFAP2B, ZSWIM6, TUBB, ERC2, GMEB1, FRMD4A, DDX4, PIK3CD, HIPK2, AGAP1, NONO, WTAP, CORO1C, LRFN3, ZNF711, CAMSAP3, KLHL15, RACK1, GCH1, RAD54L2, HNRNPD, PHC1, MAP4K4, VCAN, MSI1, SMARCC1, ATAD2B, LRRC8B, SP4, TUBB2B, MYO16, MLLT3, NF2, RAVER1, MAP4K1, PLXNA1, GAB2, ZNF521, TOX3, CAMSAP1, TFCP2L1, ESRP1, SENP1, PTBP2, SEMA4C, ZMYND19, PPP4R1, STAT2, ANO8, TAF4, ZBTB10, RNF126, PHF6, CACTIN, RPL7A, SSH2, FOXP4, ZNF503, ZNF512, ZC4H2, ZNF423, EN1, NCAM1, DCAF15, DNMT1, NRBP1, TOPAZ1, SMARCC2, SRC, WDR48, MOSPD1, OFD1, REV3L, DBN1, UNK, RPS10, TOX, EPHB2, WDR44, EIF4G2, PCGF3, HCN4, CCNJ, BNC1, IL21R, NCAPG2, EPB41L4B, HIC2, CTIF, GMEB2, MEX3D, FLNC, TDRD5, ZNF629, DHX37, RPS6KA3, ZNF865, WNT5A, GATAD2A, ZNRF1, RPGR, BAZ1A, RAB30, TP53BP1, HNRNPA0, EIF4A1, YBX2, HNRNPR, GTF2A1, HECW1, BEND4, DPYSL5, RPL7, KDM4A, SOX6, IGF2BP1, RLF, TP73, NAV1, SLC6A3, TLE3, LRCH2, WDR13, RDH10, ZFHX2, TFAP2D, NHS, SCUBE3, CSNK1E, RPS5, MEX3A, KDM6B, ACVR2A, ARHGAP42, HMX3, ZMIZ1, KLF7, TRIM24, PLXNA4, ANAPC1, NTF3, ABCD1, CAPN15, NASP, HNRNPH1, ZC3H7B, FAT4, VPS37D, EEF1A1, PLXNB2, RNF38, PBX1, NSD2, NOL4L, S100PBP, RPS19, WNK3, KCND3, LATS1, EBF1, KDM1A, LCK, TNPO1, MRGBP, OTX2, PLEKHA5, SRGAP1, TTC28, NCBP3, ZNF496, STAT5A, ABHD17C, CRMP1, SMARCB1, PPRC1, EZH2, RBFOX2, PTK7, UBE2J2, CDC23, CARM1, AGO4, CBX2, RBM4, ARHGAP4, ZNF618, ZBTB12, NR4A3, CACNG8, MED12, SEMA3F, POU2F1, PITX2, PPP1R37, JAKMIP2, ATF7, ZFHX4, LMX1A, ICE1, ZBTB34, ASH2L, MTF2, RPL15, EHMT1, TAF5L, HAUS7, GDF11, ALDH1A1, MARK4, EIF3F, PDZRN3, TET3, USP49, FAM171A2, LRP8, TUBB3, LYPLA2, AJAP1, POU2F2, MAPRE1

Column: 41380_2022_1621_MOESM2_ESM.xlsx-S1-gene_sets-PIxEmbryonic_GABAergic_Neuron
Caption: All **1**  Supplementary tables
Genes (262): BEND4, KLF12, MBTPS2, SH3GLB1, RND3, EMX2, EPHB2, FGD5, UCHL1, HS6ST1, SEPHS1, ZNF711, DDA1, ZNF512, DLG5, EFNA5, LRFN4, PCDH19, EBF2, FIGN, TCF7L2, GLRA2, MYC, NCAM1, FGD1, TRIB2, RNF19B, REEP1, LCK, SLC35F1, RASIP1, ZNF704, NOL4L, ZMIZ2, FAT4, SIX3, MPPED2, NFKB2, HDAC2, IKZF1, MLXIP, STMN2, DPYSL3, LRP8, LHX5, TBX22, PODXL2, KLHDC10, VPS37D, PAX6, ASXL3, PCGF3, MAP1B, LASP1, RPS6KA6, SCUBE3, TDRD1, PLXNA1, PURG, PIP4K2B, CSRNP2, PPFIA2, FCHO1, EPHB1, GREB1L, EHMT1, MYO16, NTNG1, PARD6B, FAXC, ZBTB2, CNOT9, MEIOC, TUBB, RPSA, VASP, WSB2, SESTD1, CASK, PSD, SCN3A, IRF6, TRIM67, MARK4, YBX1, TOP2B, REV3L, BACH2, PRKAR2B, ACVR2A, FAM171A2, ZBTB37, RACK1, TRIP13, HIC2, NOVA2, ADGRL3, SHB, XKR6, NOVA1, TNRC6C, TET1, MAGED2, NSD2, TFAP2D, PCNX3, SRSF3, RGS19, DSCAM, TERT, MTSS1, APEX2, KCNH4, MRGBP, ZNF423, DBN1, SPDEF, RFX7, CNIH2, SMAD1, RALA, FBXL19, EVL, NEMP1, DCC, NF2, HMGCR, SOX4, ZMIZ1, DPYSL5, NAV1, JAKMIP2, EIF4G2, AGAP1, FAF1, LHX9, SRGAP1, ZC4H2, RBFOX2, PPM1G, HMGCS1, SCRT2, PIAS4, EBF1, HECW1, DCAF7, DPF1, SS18L1, MLLT3, TFAP2A, GATA2, KIF2A, WNK2, PRRC2B, ZNF618, EBF3, RNF2, NR0B1, DCLK2, CDH8, MAP2, MACROH2A2, FRMD4A, MKRN1, BZW1, TESK1, DCHS1, FOXO3, NKAP, RPL15, YBX2, MN1, ASIC1, CEP170, KIAA1549, APC2, SHANK1, TUBA1B, ZFHX4, ZNF296, CDK5R1, ZFHX3, L3MBTL3, KIF26B, MAGEL2, ATAD5, MAP4K1, AGO4, MLLT1, TUBB2A, ONECUT2, RUSC2, CAMSAP3, ARNT2, NECTIN2, EHD1, DCAF15, ZNF629, CSK, MEIS2, PCDHGC4, HAUS7, PAK3, POU2F2, USP42, KLF7, SALL4, MEX3A, MEX3D, ARHGEF7, WIZ, SEMA3F, TFAP2B, TENM2, CAMSAP1, MAST1, TSKS, MTCL2, LRFN1, EFHC2, MOB1A, TUBB3, NSDHL, ZNF521, ZFPM2, KSR2, CACNA2D2, PITX2, NPAS3, CACNG8, ADGRG2, MAPRE1, NASP, GRIK2, HIRA, CARD11, FRMD5, DPYSL2, CORO1C, FOXP4, CRMP1, WNK3, GPRIN1, SYT14, KDM2B, WT1, TUBA1A, ATP7A, TUBB2B, MDGA1, ILF2, MUC5B, GRHL3, PHC1, PHEX, TSHZ2, RBM14, RUNX1T1, PYGO1, ZMYND19, XPR1, INSYN2A

Column: 41380_2022_1621_MOESM2_ESM.xlsx-S1-gene_sets-PIxEmbryonic_midbrain_nucleus
Caption: All **1**  Supplementary tables
Genes (304): FAT4, CARM1, LRRC8B, RPL7, FBXL19, CDH8, NCOA5, DMRTA2, GJC1, TBX20, EFNA5, PRKAR2B, TAF4, ZNF146, PIK3CD, BEND4, WNK2, ATP7A, BEND3, PCNX3, MDGA2, ZNF512, RUSC2, ZCCHC14, EYA1, MOSPD2, BAZ1A, POU2F2, TUBA1B, TTC28, TSHZ2, PHC1, TFAP4, NF2, ILF2, EPHB2, SMARCB1, EFHC2, SESTD1, MAGED2, EIF4A1, SH3GLB1, PABPC1, DPYSL5, YBX1, SEPHS1, MLXIP, SLIT2, CLASP1, LHX5, ENAH, APC2, MBD6, AUTS2, MARK2, NONO, LCK, SRSF3, SOCS6, CAMSAP3, ZNF496, NYAP1, MYT1, TUBB2B, TET1, HSD17B10, MDGA1, MBTPS2, MEOX2, COPS5, TUBB, TLE1, ZNF711, CAPRIN1, SEMA4C, BICDL1, REV3L, RNF38, L3MBTL3, ZC3H7B, NPAS3, PIK3R1, DPYSL3, SRGAP1, KCNH4, UCHL1, LRP8, EHMT1, CORO1C, CHD7, PRRC2A, SCRT2, ROR1, MAP4K1, ZFHX3, GPR143, MYC, SIK2, L1CAM, GRHL2, CASZ1, RALA, HNRNPA0, NR6A1, ABLIM1, KCNK9, ATXN2L, FIGN, YBX2, IKZF3, ONECUT2, ROBO2, MCF2, FASN, FAM171A2, NCBP3, GDF11, MPPED2, PTCHD1, EBF1, MAP1B, SS18L1, PATL1, NXN, RPS3, GRIN2D, HECW1, CAD, TLE4, SEMA3A, RPL8, POU2F1, TNPO1, MRGBP, TOX3, BAZ2B, EMX2, AKT1, JMJD6, ZBTB12, RPSA, CCT5, NCAM1, FNIP2, RUNX1T1, TRAF4, SFMBT2, GPRIN1, STK40, VASP, EVL, EEF2, ZNF319, NSDHL, RND3, ARNT2, DCAF15, SMAD2, CTIF, SCN3A, ASH2L, MACROH2A2, RBM4, FRMD4A, TUBA1A, EIF4G2, CBX8, PSMB5, CSNK1E, TDRD1, RPS7, BRD3, LYPLA2, RNF126, PAPOLG, KIF26B, TRIB2, KIAA1549, CCT4, IGFBP5, TFAP2A, CBX2, NR2F2, HNRNPH1, RASIP1, CEP170, TUBB2A, MEX3D, DICER1, JAG2, SOX4, RPS18, NOVA1, ADGRL2, KDM2B, SEMA3F, SPAST, PABPC4, CNOT9, CDH2, MAFB, DCLK2, RPL15, HMGCS1, DYRK2, EPC1, MORC4, HNRNPH3, AMOT, DIS3L2, DBN1, MLLT3, SRF, MAP4K4, ELAVL4, RBFOX2, MAP2K6, ACVR2A, CACNA1B, DPYSL2, ZC4H2, ACTB, STMN2, RPS27A, KLF7, HIC2, ACTL6A, MAPRE1, MAML3, LRCH2, FAT3, JAKMIP2, RPL7A, EEF1A1, ATP11C, OSBPL9, LMNB2, ANK1, RPS5, OTX2, ZNF512B, ARK2C, EZH2, EHD1, USP3, HCN4, MN1, CCT2, IGF2BP3, GRM4, RPL18, CSRNP2, RPS10, DCHS1, MEX3A, SLC38A2, PPP2R2B, NTNG1, MEIOC, BACH2, SEMA6D, ASXL3, MAST1, ZNF618, ST7, CRMP1, RACK1, XPR1, TRIM71, SEPTIN6, RAB30, TSHZ3, TRIM67, TAF5, RIBC1, PCGF3, PHOX2B, RARA, FOXO3, PITX2, HDAC2, ZNF182, TUBB3, LRFN3, NOL4L, RPS19, ELAVL2, ZNF865, SYT14, RPS6, GAB2, KDM1A, MLLT1, LZTS1, CPSF6, EOMES, CAMSAP1, NOVA2, PIK3C2B, GEMIN8, RFX7, REEP1, HAUS7, EEF1G

Column: 41380_2022_1621_MOESM2_ESM.xlsx-S1-gene_sets-PIxendothelial_mural
Caption: All **1**  Supplementary tables
Genes (205): CDK6, SH3PXD2A, SERPING1, TMEM204, CASKIN2, PITPNM2, SEMA4C, CCND3, CCNL1, SLC6A6, ZNF541, RBPMS, CFAP47, FLT1, ZIC3, LAMC1, SLC2A1, FOXC1, NAMPT, MAP3K1, TFAP2A, NRP1, PDZD2, LRRC8B, ACTA2, MOSPD2, ITGB1, SPTY2D1, ACE2, MYH9, PRDM1, MAP3K3, WWTR1, TBX3, FOSB, SHE, FOXO1, SGMS1, LCP2, IL13RA1, TOPAZ1, RFX2, PRKD2, ITPKB, SLC40A1, ERG, BHLHE40, KLF6, ACTN1, ARID5A, PPEF1, FBLN5, RELA, MSN, PPP1R12A, FLT3LG, BCL3, RASIP1, ARHGAP31, ATG4A, PTBP1, DENND2B, SFSWAP, PRDM16, JAG1, TJP1, IGFBP3, COL4A1, RGL1, ARHGAP29, EBF1, LOX, SNAP23, IRF6, INHBA, KDR, GJC1, ZBTB2, VASP, CPEB4, INF2, TNFAIP3, DEF6, CSF1, TNFRSF1A, CTDSP1, RAP1B, GIT2, RARG, SLC38A5, NFKBIA, DAAM2, KLF4, PLCG2, STAT6, ENG, NFKBIZ, ARHGAP25, SYNGAP1, PTGS2, PPARD, FOSL2, FLT4, GARRE1, FERMT2, FZD5, MOSPD1, TGFB3, WIPF1, DUSP6, FGD5, LEF1, PLS3, AKAP13, PNRC1, SCARF2, LRCH1, GPR143, ETV6, CTNND1, ZIC2, WASF2, DLL4, RAI14, LATS2, EDNRA, NFKB1, IL2RG, MARK2, SOX13, FLNA, SLC39A10, NODAL, DMD, FCHO2, PDGFRB, MCL1, PMP22, HGF, MAML1, NR1H3, IQGAP1, DLC1, NFKB2, CUX2, PTPRK, HDAC7, IRF1, INPP5D, CAPN15, C1orf226, YAP1, ETS2, ATP11C, ADAM10, STAT1, NTN4, MAOA, TEK, GATA2, FOXF1, LMNA, LPCAT3, NKD1, BAZ1A, PTPRM, SLC7A1, PLCB3, RBM20, FURIN, RAPGEF4, LYN, SPTBN1, TLN1, TGFB2, REST, ZNFX1, ECE1, ADAM17, RELL1, IGF1R, ZFP36L2, ESRP1, FLI1, AMOT, SLC30A1, ABLIM1, PLXND1, CNOT6L, PCDH1, ACTN4, RARA, CTNNA1, NOTCH1, TIAM1, TBX2, ARHGAP42, MAP3K8, CALCRL, FZD4, IL6ST, CFLAR, SLC16A2, PRICKLE1, RELB

Column: 41380_2022_1621_MOESM2_ESM.xlsx-S1-gene_sets-PIxHypothalamic_Dopaminergic
Caption: All **1**  Supplementary tables
Genes (170): OCRL, TENM2, ARHGDIG, C3, MAGEL2, MAOA, GRIK3, ARX, TSHZ2, NFKB2, CIT, PURA, TDRD5, CAMTA1, NPAS4, RPS6KA3, SIX3, AGAP3, HNF1B, ZNF483, GNL3L, ESR1, IKZF3, PLAGL1, SCN5A, GRHL2, STX1B, PAX6, DDX3Y, FHL1, RLIM, KCTD16, SIM1, CEP350, LRRC41, SNRK, MORF4L1, TNFSF13B, LRCH1, PTCHD1, KDM5D, PCGF5, STAT5A, ARHGEF17, CACNA1I, UBE2O, MUC5B, NFATC2, PRKG1, BRS3, ADGRG2, USP11, GPC3, RFX1, RAB11FIP4, OGDH, PRPS1, STAT5B, KCNH2, FLNC, SAMD4A, TP73, ZDHHC5, UBE2E2, CACNG8, FNDC3A, TEAD3, C6orf136, ACHE, NODAL, FNDC3B, SEMA4D, CFAP47, KLHL3, TERT, NHS, BEGAIN, KCNK3, USP27X, UNC5D, RASGRF1, ATXN7, ATP2B3, PLXNC1, LIN9, HPRT1, XPO5, RNF8, PTPRT, MEOX2, FBXO33, PITPNM3, SLC25A14, S100PBP, IP6K1, STIP1, EIF1AX, AHCYL2, PSMC5, FAM169A, ARHGAP6, USP8, KSR2, CACNA2D2, KCNN3, PRLR, CDC73, ARAF, GRM4, SARNP, HSPA8, HCN4, AMIGO1, CMTR1, CREBRF, FGF14, ZNF687, IGSF1, ABHD8, LHFPL3, FOXJ1, GCH1, MET, ITPKB, PODXL2, CNNM2, FAM120C, ATP6V1B2, CPEB1, MAP3K4, GRB10, ETV1, ARHGAP26, SH3KBP1, ZFYVE9, GABRB1, UTP15, MEIS2, IPO7, PRDM12, HSPH1, RASSF8, CELF4, POLR1A, DLG5, MAP4K1, TEAD1, DIAPH1, EPB41L4B, PTCH1, RORB, MARK4, TERF1, SLC32A1, OPN1LW, PLAG1, RAPGEF6, SP8, CLSTN3, NEGR1, RFX2, CSTF2, HDAC8, GRIN2D, DLX1, CDC14B, DLX2, RAP1GAP2, PRKACA, SLC7A3

Column: 41380_2022_1621_MOESM2_ESM.xlsx-S1-gene_sets-PIxHypothalamic_GABAergic
Caption: All **1**  Supplementary tables
Genes (177): CLSTN3, PTCHD1, FZD5, ATP6V1B2, GPC4, NR3C1, RAP1GAP2, TMEM185B, DPP10, SLC5A3, ZNF687, ZIC1, OCRL, PJA1, IDS, EOMES, SIX3, NR5A1, CRIM1, DDX3Y, GRB10, PIAS3, MAP2K4, CLCN5, SUV39H1, PLAGL1, SLC30A10, FNDC3A, TNFSF13B, GSPT2, USP9X, ZIC3, SLC25A14, GABRA2, DLX2, CDC14B, CARD11, MRGBP, HSPA8, NHS, BEGAIN, TOPAZ1, XRCC5, PLXNC1, GABRB1, ETS2, PIM2, PCDHGC4, EPB41L4B, B4GALT6, AHCYL2, TERT, TIAL1, PTPRK, TNRC6A, PRPS1, MORC4, IGSF1, GLRA2, GREB1L, ARHGDIG, RASGRF1, ABCD1, HNF1B, SCN5A, ZFPM2, SAMD4A, PPEF1, GPR143, NFATC2, FOXN1, HPRT1, RAB11FIP4, HMX3, PRDM16, CYLD, GRID2, MAGEL2, ESR1, TBX3, IRAK1, NR0B1, RFX2, EFNA5, MAGED1, HSF5, ARHGAP6, ILDR2, STAT5A, ZXDB, TSHZ2, GRID1, CACUL1, FBXO3, NPAS4, TRPC5, UNC5D, CACNA2D2, HDAC7, CFAP47, ZIC2, FGF14, PPM1A, GRIK3, ABTB3, KANSL3, FBXO33, ZER1, F8, DLX6, PRMT1, USP27X, GPC3, DLX1, AGAP3, SPTBN4, UHRF2, RXRA, FOSB, FHL1, NKRF, TBL1X, CHMP4B, SLC7A3, SFMBT2, KCNH2, RASSF8, CMTR1, SLC32A1, GNL3L, CPEB1, CSTF2, ANGPT1, AR, PHF1, USP11, CREBRF, LHFPL3, SLC9A7, ADGRG2, PAK3, FEZF1, FLT3LG, DDX4, CAMTA1, WEE1, DLG1, SFMBT1, PRLR, VWC2, SMARCA2, ARAF, KLHDC10, ARHGEF17, ARHGAP26, ZMYM3, C6orf136, PPTC7, PCGF5, SYCP2, PRKG1, SPDEF, ETNK1, BRS3, ASIC2, FAM120C, ZNF483, NODAL, ACHE, IKZF3, STAT5B, PRDM12, SETD1A, TDRD5, MORF4L1, SIK3, KCNK3

Column: 41380_2022_1621_MOESM2_ESM.xlsx-S1-gene_sets-PIxHypothalamic_Glutamatergic
Caption: All **1**  Supplementary tables
Genes (140): HPRT1, IPMK, CSTF2, SFMBT2, ARHGAP6, TKTL1, GLRA2, ESR1, GALNT13, FHL1, MEIOC, IGSF1, SAMD4A, SCN5A, PIK3AP1, PRDM12, C3, HSF5, NR4A3, ARHGDIG, CACNA1G, TENM1, RDH10, KCNN3, USP11, PRDM16, CREB3L1, PRKCD, DPP10, CARD11, MBD6, C1orf226, ERG, KCNK3, GRM4, TOX, GABRB1, PCSK2, NMNAT2, ZIC1, TBX22, ARID5B, CFAP47, LHFPL3, POLR1A, GRM7, WT1, PAK3, ETS2, SLC7A3, CAMKV, ABCD1, BEGAIN, FOXN1, MALT1, CIT, GRHL3, SLC41A2, TP73, ASIC2, TNFSF13B, HLF, KLHL15, WEE1, GRB10, PCDH19, RBM20, NODAL, OCRL, TMEM132D, MED12L, GABRA2, RAB11FIP4, ARHGAP26, SIX3, FEZF1, VWC2, DDX4, SYT14, GCM1, GPR143, ARAF, NR5A1, SOX13, STAT5B, L1CAM, KDM5D, MAGEL2, NKRF, LEF1, PLAGL1, HSPA8, EOMES, PRLR, SIM1, ACHE, PPEF1, NR0B1, LRRTM3, IDS, RORB, KCNH2, B4GALT6, ETNK1, TCF7L2, SLC29A1, EPB41L4B, BRPF3, CREBRF, RASGRF1, LDB2, LRCH1, ABTB3, FNDC3A, MAOB, UNC5D, PCGF5, INPP5A, HNF1B, NTNG1, BNC1, BRS3, TNRC6A, ZNF483, SLC9A7, EPS8, LHX9, KCNK12, TSHZ2, GRID2, MAP2K4, WNT9A, CPEB1, ILDR2, ZIC2, DDX3Y, GABBR1, CACNA2D1, RREB1, TNIK

Column: 41380_2022_1621_MOESM2_ESM.xlsx-S1-gene_sets-PIxinterneurons
Caption: All **1**  Supplementary tables
Genes (270): GNL3L, KIF5C, HDAC5, CDKL5, THRB, KCNK9, NDUFS7, ATXN1, LRRC8B, SLC9A6, FRMD5, ATP2A2, MYO16, KIT, SH3PXD2A, SLC9A7, RAP1GDS1, MDH1, SYN1, KCNC1, ARFGEF2, NKRF, SLC29A1, EYA1, ZNF541, LRP12, PITPNM2, SLITRK3, CLSTN3, SNAP91, RUSC1, DLG3, KCNK3, PRMT8, ZNF536, WNT5A, ATRNL1, LIN52, MBTPS2, DLGAP2, HLF, FOXG1, SRCIN1, ANKRD34A, NAV3, TGFB3, CYP46A1, RAB3GAP2, TTC7B, AAK1, KLHL29, AZIN1, GNAI1, SPTB, GGT7, NCOA1, ARID5A, FBXO41, CIT, CPEB3, KCNJ3, NR2F1, ARHGEF11, SLC12A5, SCAI, LRRC4, ADCY2, GRIK2, GDA, PKNOX2, NECTIN2, NTRK2, DSCAML1, KCTD16, SOBP, SLC38A1, GRIN1, TSHZ3, GABRD, ATP6AP1, SULT4A1, SNPH, ARRB1, PPP1R37, TBL1X, DOCK3, PDE4A, BSN, IRF6, STXBP1, WT1, NPAS3, SAMD4A, GABRA1, FGF9, ATP5F1B, PITPNA, CBX4, KCNQ5, SLC4A8, NXPH2, PRPS2, CLCN3, ARHGEF6, VDAC1, CAMK2G, ZEB2, CTNND2, GRIN2A, UGCG, KCNH2, SNAP25, STAU2, TMEM108, ELAVL2, MARK4, PRKAR2B, TGFB2, NDFIP1, ATP6V0D1, XK, MAFB, FRMPD4, LRRTM3, SYP, GNL1, PPM1E, SYT2, TTBK2, HDAC9, LATS2, PDHA1, KCNA2, BABAM1, ATP1A3, PHF20L1, PTPA, PITPNM3, MAPK8, NR2E1, NR2F2, TKTL1, STX1B, PURG, WEE1, SCN8A, NHS, CARD11, IQSEC1, FBXO33, KLF12, DLX1, KIF5A, PCDHAC2, XKR4, RGS7BP, SRPK2, CLTC, ATP5F1A, WDR45, STK38L, ERBB4, ATP6V0A1, SLC32A1, ANK1, YWHAG, NFIX, KLHDC3, ATP1B1, RBM20, DNAJC6, CHM, PTPRM, ATXN7L3, ABTB3, ELFN1, PPARGC1A, ADCY1, SP9, STXBP5, RUNX2, SRGAP3, ZDHHC5, PROX1, RXRA, PLS3, ROBO2, EPS8, SP8, ASIC2, MAP1A, AHR, DPP10, HNRNPH2, GID4, DNM1, NMNAT2, TSPAN5, DAB1, SATB1, GRIA1, DLGAP1, DLX2, MTSS2, MYO5A, CCNE1, SGIP1, MCF2, YWHAB, HPN, RAB6B, RELN, TOMM40, ARX, STXBP5L, DLC1, TMEM132B, ABHD8, ZBTB4, SLC35F1, CHRM3, ACHE, NTN4, ELL2, HCN1, TIAM1, LHX6, HIVEP3, SLC6A1, PRKCE, EEF1A2, STEEP1, PTPN4, AMIGO1, GNAO1, GDF6, SPATS2, VWC2, RAPGEF4, TCF4, PACSIN1, GRHL3, TRPC5, ATP6V1B2, NPAS1, SLC25A5, CEP170B, GABBR2, GRIN2D, NFIB, ZBTB16, ARNT2, CDK16, PPP2R1A, CBX6, TNFSF13B, CACNG2, PTPRT, DNAJB14, DLX6, SCN1A, KIF1A, OPN1LW, AHCYL2, RAB3A, TMEM132D, ZFYVE9, RAB6A, HECW2, PCLO

Column: 41380_2022_1621_MOESM2_ESM.xlsx-S1-gene_sets-PIxMedium_Spiny_Neuron
Caption: All **1**  Supplementary tables
Genes (481): ANKRD17, BAHD1, NCOA1, IP6K2, NBEA, UPF2, KCNB1, TLE1, ADGRB3, KIAA0232, KDM4B, DLG3, FOXG1, DAGLA, ADAM23, MDGA2, YWHAZ, DLGAP2, PPP2R2D, CDK13, AUTS2, RBFOX1, FOXF1, TLE4, TAF3, CSNK1G1, YPEL2, FCHO1, FBXL3, CHRM4, INO80, PPP1CA, MLLT10, INPP5A, RAB11FIP2, GNAL, LRRC7, NFATC2, LSM14B, HECW2, HS6ST3, CDC40, EPHA7, DYRK1B, CRACDL, GRIA2, GPHN, PRKCB, THRB, NCKAP1, ATP2B1, CNIH2, ETV5, SPTBN4, TAF4, SIK3, FOXO1, ZBTB7A, FAM135B, NUP58, KCNJ4, STIM2, PITPNM2, EPHB1, GALNT13, RREB1, NRG2, CCND2, CACNA1D, GPATCH8, ZNF644, ERF, GRIN2B, ROBO2, CELF2, CLPTM1, GRIK5, TENM3, FBXO41, DLGAP3, BCR, BCOR, ANKS1B, ANK3, CDK5R1, RAB11FIP3, GABRD, PRMT8, PLXND1, CHD4, ZBTB38, LRRC4, LRRC4C, RASGRP1, PCSK2, HERPUD2, WASF1, SLC12A5, RASGEF1A, GRM5, DOCK3, PLCL2, SMG7, CDKL5, SLMAP, TLN2, AJAP1, ASIC1, MAP1A, SRGAP1, PIK3CB, SFMBT2, DRD1, HELZ, FAM131B, UPF1, CNNM2, INF2, LMTK2, CDK17, NOL4, OGA, RGL1, PTCHD1, RPS6KA4, NCDN, SYCP2, RELN, ITPR1, SHANK3, ARHGEF9, MN1, UBTF, ADGRL1, CNKSR2, VDAC1, ACAP2, PRKAG2, ARF5, TAOK1, ACTR3, XKR6, RFX3, PPARGC1A, SEPTIN5, INTS6, FBXL16, BMAL1, RAPGEF2, FHIP1B, KCNV1, RYR2, EYA1, TRPS1, SKIL, DPF1, JPH4, KSR2, GRIK3, NDEL1, TAMALIN, EEF1A2, AGO4, SYT2, SYNPO, GABRA2, CREBRF, CNOT6L, ELK1, FAT3, ATP2A2, RCOR1, F8, PDPK1, GRIA3, GRAMD1B, ATP2B2, ROCK2, GDA, RBM15, ARHGEF17, KDM3A, HIVEP2, CYRIB, IL1RAPL1, ATP1A1, CBX6, ATXN1L, SLC32A1, ABCB7, MPPED2, SOCS7, CYFIP2, SKI, ARHGAP32, AGAP2, CNOT7, ZFHX2, RABL6, RASGEF1B, PKNOX1, ASH1L, LRRTM3, MLLT6, CHD2, GRM7, RXRB, CACNA1I, GRIN1, IKBKB, SCUBE3, IVNS1ABP, ATXN1, ZSWIM6, ANKRD11, CYLD, ZMYM3, TIAM1, TBC1D20, TRIM46, ACTR2, SMARCA1, KCNH3, USP3, CDH8, CBX4, ADGRL2, AQR, SPTBN1, MALT1, PSIP1, MAPK1, ZNF770, WDR45, FNIP1, PPP1R13B, FRMPD4, CIT, JAKMIP1, COL6A1, GSK3B, RARB, DAPK1, NR3C1, TLK1, ZNRF1, SMARCD1, PPP1R9B, CYP46A1, STXBP5, ZNF503, RPS6KA5, FAM171A1, PPP2R5D, CACNA1E, SIK2, PDE8B, JPH3, SCRT2, PLCB1, LCOR, ACTN2, DAB2IP, CACNG3, LIMCH1, NPAS2, SEMA3A, TSHZ1, XPO7, CDK19, SUV39H2, CHRM1, NEDD4L, SCN2A, RFX1, BRAF, FAM120A, RIMS2, OTUD4, ARPC2, SPTB, ARHGEF2, PSD, SENP2, KCNMA1, FGF14, P4HA1, MYH10, LRRC1, GAB3, ZNF236, CNTNAP5, SLC6A6, BRINP1, MED13L, MRTFB, MAST3, KLHL29, ATF7, LRP12, MED1, PDZD8, RNF17, TTYH1, AFF3, HHIP, MAN1A2, ZBTB43, KPNA4, SIPA1L3, PDE10A, GATAD2B, MYT1L, KCNN3, PLK2, UNC13A, KCNQ2, ERCC6L, CBX8, MGAT5, PTPN11, DPP9, MAPKAP1, TAB2, ATG9A, SCN1A, MEPCE, SP2, DLG4, PPP3CA, SCAMP1, MEF2D, PELP1, INPP4A, CD47, LDB2, CREBBP, CELSR2, PDZD2, MED13, NOL6, KCNQ5, EML1, ACTR3B, CACNA1C, EFNB2, MEF2A, RGS7BP, SPRY2, AP2A1, BSN, MINK1, KIRREL1, DACH1, ETNK1, PIP4K2B, LRFN3, GNAO1, PLEKHA5, EPHA4, CUL5, PHEX, ADRM1, SIX3, ZNFX1, TRIM9, PPTC7, RNF144A, FANCB, PPP6R1, STXBP5L, TMEM132B, HMGXB3, ADGRB1, PTPN4, SH3PXD2A, RARG, PTK2B, ADCY9, AEBP2, TOMM70, GTF3C1, C2CD2L, MAPK8IP1, SCN8A, PPP1R7, INHBA, DLX6, LZTS3, GRID1, DGKI, SLC4A4, PORCN, CTCF, SP9, NLGN3, AFTPH, ZC3H12C, MRAS, ONECUT2, MEIS2, TBL1X, HLF, TCF20, CAMK1D, TRERF1, SCN3A, PARD3, RC3H2, PRKAR2B, RTN4RL1, LGI1, BCL11B, TXLNG, PPP1R12A, AHDC1, FST, PIK3C2B, PRKCE, UNC79, RTN4R, PPP1R16B, PMEPA1, SNX27, ACTN1, FBXO32, ADCY5, SLC8A2, AKAP11, KCNA2, DMTN, RIC8B, GRIK2, INO80D, SLITRK3, ZFC3H1, SIPA1L1, BOD1L1, SLC30A1, SMAD4, WWP1, ZNF609, ZMYND11, PIAS1, ADD2, PPP2R2A, ADGRB2, KIRREL3, FBXW2, CLOCK, ETS2, PPP3CB, GNB2, AHCYL1, ADD1, IPO13, SRPK2, GMEB1, DIP2C, SAMTOR, AP3D1, KCNA4, RUNX1T1, CAMKV, GRID2, SPRED1, KCNH4, CELF5, DNAJC2, AR, HOMER1, SPEG, SLC71A1, GABRB3, GLI3, NTRK3, DCLK1, TRRAP, THSD7A, CSMD1, GRIPAP1

Column: 41380_2022_1621_MOESM2_ESM.xlsx-S1-gene_sets-PIxmicroglia
Caption: All **1**  Supplementary tables
Genes (180): EPS8, PPARD, RASGEF1B, RP2, SYK, NOTCH2, SEMA4D, ATG4A, HMBOX1, DUSP6, LYN, KLF4, ATXN1L, MCM6, SLC29A1, SNX18, CAPN15, KCTD16, CYBB, PMP22, DNAJC13, STAT6, EPB41L2, NCOR2, TBX22, ACAP2, FBXO32, TRAM1, PDLIM4, TSPAN14, FZD5, DEF6, PPEF1, UVRAG, TBX2, RAC2, PLCG2, MTMR12, ZFP36L2, CLCN5, ZSWIM6, MAFB, NR0B1, ITPKB, WASF2, RAVER1, DDI2, PTPN6, ADAM17, PDGFRB, CTNND1, ARHGAP25, INPP5D, REL, LAPTM5, PTGER4, ZCCHC2, PNRC1, POLA1, ARHGAP30, AKAP13, DYRK2, TNS3, TNFAIP3, CD79B, LATS2, SSH2, KLF6, RGL1, MITF, ACE2, DAAM2, OPHN1, BTK, GAB3, FCHO2, PTGS2, SHB, CCNL1, ARID5A, MAPKAPK2, BAZ1A, TLR7, MCL1, RAP1B, MSN, MOB1A, BMP2, RYR2, ARHGAP31, WWP1, PIK3AP1, SPI1, ARID5B, CYFIP1, PLXND1, PRPS2, NFATC2, LCP2, FLI1, ZNFX1, CTDSP1, RBPJ, PDGFC, NFKB2, RELB, HPN, NFKBIA, TKTL1, AHR, BCL3, NFKBIZ, TNFRSF1A, MAP3K8, VAV1, MYH9, MAGT1, PIK3CD, PLAG1, ZNF296, IL21R, MAP3K1, COLEC12, SRGAP2, CD86, CFLAR, NR1H3, ZCCHC24, RIBC1, ENG, IRF6, PRKCD, PRDM1, PTPRC, IQGAP1, MAML1, RBM47, ARHGAP4, DOCK2, PREX1, NR3C1, ARHGEF6, IRF8, WAS, GLUL, WIPF1, PLCB3, HGF, VASP, MIDEAS, PLAGL2, RELA, NRP1, GIT2, SNX2, ZC3H12C, FNIP2, LRRC25, MPP1, IKZF1, TBX3, ZBTB1, ZNF217, JMJD1C, MEF2A, RARG, GLI2, ZNF710, TEK, BCL6, ELF2, SNAP23, SH3PXD2A, IRF1, NFKB1, SLC40A1, TLN1, FOSB, MRC1, ERG
